Paper: PMC13575624
Gene lists read by software from the paper's tables and supplementary files (Rummagene). Names were converted to human gene symbols, whatever the organism studied; row order is not kept.

Column: JHA2-7-e70359-s001.docx-1-ABL1
Genes (15): HAX1, WT1, CBL, MEF2B, STAT3, SETD2, TP63, BCL10, PTEN, KIF23, MAP3K14, DIS3, TENT5C, NOTCH2, ADA2

Column: JHA2-7-e70359-s001.docx-1-ACD
Genes (15): CREBBP, SF3B1, STAT5B, UBA1, FBXW7, BCL2, CBLB, XPO1, PTPN11, HRAS, KIT, DKC1, BORCS8-MEF2B, MPL, NPM1

Column: JHA2-7-e70359-s001.docx-1-AKT3
Genes (15): CSF3R, SYK, BCL6, KLF1, DNAJC21, SH2B3, PALLD, CBLC, ZRSR2, MYC, U2AF1, RAC2, NRAS, IDH1, FCGR3B

Column: JHA2-7-e70359-s001.docx-1-ANKRD26
Genes (14): MYD88, U2AF2, KMT2A, AMELY, CCND2, PARN, IDH2, BCOR, FLT3, CTC1, RAB31, DNMT3A, SLC29A1, RAD21

Column: JHA2-7-e70359-s001.docx-1-AP3B1
Genes (13): FOXP1, BCORL1, USB1, TCL1A, SMARCA4, IKZF1, MYSM1, ATP13A4, PDCD1LG2, CUX1, KMT2D, CCND3, RB1

Column: JHA2-7-e70359-s001.docx-1-ARID1A
Genes (15): RPS14, VPS45, ELANE, CXCR4, TCN2, IRF4, CD274, DACH2, NBN, KRAS, G6PC3, SMC1A, REL, PDGFRA, BIRC3

Column: JHA2-7-e70359-s001.docx-1-ASXL1
Genes (14): BRAF, SETBP1, WAS, ACKR1, RHOA, CD79B, EP300, JAGN1, SMC3, TERT, GATA1, NF1, PHF6, LAT

Column: JHA2-7-e70359-s001.docx-1-ATM
Genes (14): BTK, CDC25C, NHP2, DCK, ETNK1, PIK3CD, GATA2, JAK2, DMD, NSD2, TET2, LUC7L2, RUNX1, SRP72

Column: JHA2-7-e70359-s001.docx-1-ATRX
Genes (14): GFI1, ERCC6L2, TINF2, MALT1, ETV6, SAMD9, SRSF2, CALR, JAK3, NOP10, DDX41, PLCG2, WIPF1, CDKN2A

Column: JHA2-7-e70359-s001.docx-1-B2M
Genes (14): TP53, MAP2K1, DHX15, CARD11, GNAS, NOTCH1, SAMD9L, FOXO1, PPM1D, CEBPA, WRAP53, KDM6A, STAG2, EZH2
